Source: Rummagene, which extracts columns of genes from supplementary tables. Genes are given as human symbols even where the study used another organism, and not in the table's order.

Genes (20): KIT, MMP2, RELA, HSP90AA1, APP, KDR, MAPK1, PIK3CA, SRC, EGFR, NRAS, STAT3, HRAS, PRKCA, BCL2L1, FGF2, IL2, ACE, CTNNB1, GSK3B
Column: ECAM2022-2442681.pdf-13-Target_name

Paper: PMC9726270
